Gene lists read by software from the paper's tables and supplementary files (Rummagene). Names were converted to human gene symbols, whatever the organism studied; row order is not kept.

Genes (130): WASF1 SDC3 TLR1 FOXO3 LSM7 NINL ATR CBX6 PDHB SPTAN1 GRIN3B RPLP2 MGAT4B TRAF6 CDC25A H4C6 FAU GBP4 CCT5 MCHR2 MDM2 KRTAP12-1 SESN1 H2AC19 SEMA6A CLIC2 MCAT TFF3 VPS37D NDUFA7 RAB7B KIF13B SENP3 RGS13 KCNK12 RSPO3 EIF2S1 SLC7A8 STAG1 RFC4 GNRH2 UBC COPS3 SNW1 KDM4B SH2B1 CETN2 ARAP1 GRK2 EZH2 PSMC2 SERPINA1 HMGB1 GADD45A RPS12 PSMB4 PRDM16 CFD H2AB1 H4C14 HTR4 MID1IP1 CLTB DLG4 PROKR1 ABHD12 OR4N2 CDC20 H3C11 TLN1 MAPK1 PLA1A TUBA8 TUBA4A NOTCH1 PRKCSH CTBP1 CLEC4C VIPR2 H3C10 KRT81 CDC16 SSTR1 COL25A1 MADCAM1 MUC1 RPS3A SLC26A2 PDPK1 GAD2 PSMB8 HSPB1 CENPT TUBB6 CDK1 GPC2 RBMX ALDH6A1 RAB11A THTPA STARD6 XRCC5 GNG11 PTGES3 TMF1 PSMD7 CPSF6 CHUK SIRPA ZNF343 CCNE2 UBR4 RPL13 NUP54 AGPAT1 COLGALT1 GLYATL2 SLC12A6 TUBA4B TSPAN7 H2BC9 TUBB3 ANO4 CYB5A FGF9 FLT3 SIGLEC5 PGR AGO2 PTPRC
Column: medi-104-e44002-s001.xlsx-Supplementary_table_6-Gene_122

Genes (128): NDUFS5 MYBL2 HEXA H3C7 ATP2B2 MCOLN2 H2BC17 TFF1 BCR CENPU FBXO15 MAGED1 CNOT4 RPSA SLC44A4 SLC35B2 MAPKAPK5 UBE3D CDKN1B NCOA3 HMOX1 PSMB10 RHCG OR4M1 TUBB8 DHX37 NUP58 ADCY1 SEM1 POLR2L FGFR1OP2 HSD11B2 FUT5 AKAP9 RNF123 UBB NAXE SRSF5 ACTG1 CTBP1 PSMD2 ARSA GPR65 ACACA STX5 NPTN FGF23 TACR3 FAAH2 EVC2 LSM4 FBXL16 CARD11 KLHL22 WASF3 AKT3 TAS2R3 POLR2K H4C12 GSPT1 DNM1 PIK3R1 TJP1 PARVA PSMA2 ADAMTSL5 PXDN HK1 OMA1 PSMD7 STXBP1 CRHR2 CYSLTR2 KCNC4 OPTC TBP KGD4 HAUS6 UBC SET RAB3D H2BC9 MAPK3 VCAM1 COL9A3 SLX1B S1PR4 PKP1 F5 ARRB1 H3C8 H3C1 PPP2R5D GOT1 KCND2 IL1RAP RPL37 CLIP1 TUBA3C SEMA5B RAB41 TUBAL3 PGM1 GRB2 L1CAM RPL26 POT1 AKT1 USP37 SCLT1 SLC22A17 LCE2C UBA52 ANAPC2 LDHD PADI3 TLR6 TUBB3 WDR83 PROCR TOR4A PSMD13 CDC25A SEC24C SAFB MGAT1 GNG7 RPTN
Column: medi-104-e44002-s001.xlsx-Supplementary_table_6-Gene_123

Genes (129): RPP38 PSME3 PSMC2 H2BC14 EREG SLC25A2 ELOB SIRPA RAD51B CBR3 PSMD6 FZD8 CAPZA2 MYH10 PSMA8 GPR37L1 NUP35 SPOCK3 SCN10A SRF ANAPC10 SHARPIN GRPR DYNLL2 FBP2 ATP6V1C1 CARM1 TICAM2 SEC24C LCE6A DLGAP3 RHEB RBL2 ATP5ME H2AB1 H4C9 SURF4 CPAP ADAM17 RMI2 SHC1 EZR PDGFB PRDX1 FBXO30 MTERF1 FBXO7 CEP78 PSMC1 COL5A1 CPSF7 GABBR2 UPF3A CNTRL HERC2 TNFAIP8 CYP2C19 PPIL4 PADI1 H3C6 RPS27 RRM2 PELI3 C4A PSMD12 TGFA SLC4A4 H3C1 H2AC1 COA6 CAPZA3 HBEGF GNGT1 LCE2D CCL22 CACNA1D CD177 HSP90AA1 GATA2 RAPGEF1 NRG1 H2AC4 SRGAP3 RPL29 TRIM17 TUBB1 GHRHR CDC26 GFPT2 USP44 OR5AN1 TUBA3E BLOC1S6 CSNK2B SLC5A2 RAE1 GRM1 OR1Q1 GAK CALM1 TAF7 RPL10 TBX5 MAPKAP1 TRPC6 RPS15A KNTC1 TRPM7 TAS2R4 CCNC THBS2 FEM1A NUP62 RAB3A CYLD RNF34 USP7 TUBB8 RNF6 APP TSPO ADCY5 SEC13 NUP107 H4C6 VPS37B UBA52 HS3ST5 MTHFD2L
Column: medi-104-e44002-s001.xlsx-Supplementary_table_6-Gene_124

Genes (126): SPTA1 ACOX2 H4C9 MCHR1 PRKCD SNX18 CD2AP MTMR3 RXRG TRAF6 KCNIP4 UBC EGR1 TUBB2A PSPN ACTL6A RAC2 PSG5 FBXL5 ARHGEF12 ARPC4 DCTN6 FFAR2 THOC6 PSMD1 UBA52 NARS1 MMP1 PHC1 NOL9 SMC6 PSMB11 MYH11 LCE3B DVL3 INCENP PDAP1 PSMB8 FMNL1 KPNA2 KCNJ6 F5 PSMD5 LIAS QKI CYP3A4 RBL1 LAMA5 PSMD7 CWC15 CKS1B H2BC17 USP6NL ZNF302 SH3GL2 PROK1 RCC1 MYL6 LCE1F GNG3 TUBB1 PLB1 RPA1 TAS2R5 OR1K1 KCNQ4 OR4C5 HACD1 SLC34A2 DGKE CLIC2 C5 CCP110 FZD2 APLP2 SKP1 SETDB1 PSEN1 CACNA2D3 PSMB5 CHD9 ROBO1 DYNLL2 CPNE1 UBE2V1 PSMB6 PELI1 RPL30 RPA2 AP1B1 RPS6KA3 ANGPT4 RASGRF2 H4C13 PRKAG2 USP49 KISS1 TUBA3E SPC25 ZFPM1 AWAT2 SFN MOV10 DCTN1 NUP35 SEM1 RHNO1 BET1L PPIE RPL7 ARHGEF37 B3GLCT INO80 NEK6 ACTR10 CALR H2AC14 TAB1 TUBB4A SLC39A6 RAD21 THBS1 LAMTOR4 GTF2A2 UQCRFS1 SLC35D2
Column: medi-104-e44002-s001.xlsx-Supplementary_table_6-Gene_125

Genes (127): GRAP2 H4C6 DCTN4 CPAP G6PC1 HERC2 PSMD1 TNNI1 STARD10 CEP152 TRDN MIGA2 TUBB4A PSMD4 KIF3B MEN1 UTP14A TBL1XR1 LRP5 KIF4B RLN1 FURIN MUC21 CENPH H2BC5 CTNND1 GNG13 STX4 RPL21 APOB SLC14A1 H3C11 PCSK5 SRGAP1 CAPN7 NMNAT3 ADCY6 PSMA1 ORC5 OR4C3 H2AC14 IKBKE PSMB11 FFAR1 KRT12 GPR37 NKIRAS1 SCRIB ADCY7 NDUFA3 TUBB2B KIF17 PABPN1 LAMB3 IMPDH1 MBD4 HSP90AA1 XCL1 JUN DPYSL2 VAMP8 EIF4E3 UBB RPS16 KCNJ15 COG5 TCF7 H4C1 TUBAL3 THSD4 BIRC5 H3C8 TOP3A ARFGAP2 ATP2B2 PRKCA RLN2 H2BC3 STK11 PPP1CC ACSF2 YARS1 POU2F1 SLC25A6 HDAC2 RPL22L1 RAD51B CYP3A7 POLR2A SNRPA1 TSHR STAM NUP155 H3C6 TP53RK PSMA7 CHEK2 PPP2CA HMGB2 LY6G6F CSF2RB RPS6KA3 NEK9 SHB CHRM2 OLA1 ARHGAP39 GSTP1 WDTC1 CWC27 SPRR2A AUTS2 DSN1 H3-3A IRAK1 SENP2 PPP2R5D PSMB9 VDAC2 CCNA1 ARPC1A PSMF1 SMYD2 PNPLA5 HAUS1 IFT22 ASF1A
Column: medi-104-e44002-s001.xlsx-Supplementary_table_6-Gene_126

Genes (125): COG6 KIFC1 RRP1 MOCS2 F9 PSMD2 PSMA5 H2AB1 CA9 CXCL12 RNF2 DIDO1 PNPLA3 PSMD8 CCNT2 MZT2B CHRNB2 UBE2B RPL9 H4C8 PARP2 KLC3 XCL2 TSC22D3 H2BC9 H4C2 KPNA2 RPS9 PSMB4 ARHGAP11A SMO NCOA1 IKBKG VPS51 PSMB10 ECT2 CASP3 H2BC17 PSMD12 PSMC3 SLC13A5 RAB2A H2BC21 TMSB4X YWHAQ PLAGL1 CLDN9 CCNK RFC3 BANP MMRN1 TRH CENPU H2BC3 NUP43 RPS6KA1 H4C13 WNT4 RNF168 REEP3 H2BC5 EPGN CYP11B1 MEF2C KRTAP9-8 ANAPC1 TRIM46 PLCB2 MYH14 TMED3 CARS2 MCFD2 ANAPC13 PLCB1 HDAC2 GATAD2B KRT31 GNG11 HLA-A ASH2L HNRNPU GNA14 IL21R OR4S1 SUZ12 DPEP2 TGFA H3C13 CHSY1 NCF4 UBE2V1 AGRN NUP210 KPNA1 UBE2N CRABP2 RPL7A CCR7 LCE3C COL13A1 PSMA2 RPL5 MAPK14 USP20 CYP11B2 IRAK4 JUN TMEM126B KCNK18 IL2RB H4C5 APOB MATN3 INPP5E PISD PRORP KCNE2 DYNLT5 TENT4A TAF4B H4C6 GFRA4 ERCC6L PSMB3 UBB
Column: medi-104-e44002-s001.xlsx-Supplementary_table_6-Gene_127

Genes (123): RMI1 WWP2 ARHGEF12 DCAF6 RBX1 PSMB2 ARFGAP3 U2AF1 H3-3A H2AC8 H2AC6 SETD7 RPP14 H2BC17 POLN RPL24 STX10 ZDHHC8 AP2A2 CHRNB4 ACTC1 H3C6 RANBP2 TRPC3 ACAA2 NELFA MTX2 PPP2CB ANG MUC12 FPR2 SGK1 AVPR2 ARHGEF26 TUBB4B VTI1A OR4X1 RAB10 TRIM32 ELANE POLR2H TSPAN14 PAK1 RAD9A SEMA5B POLR2D TAF10 CENPL SLC16A3 CCNB1 OR4K2 YWHAZ H2AC16 SOD2 AGBL5 MVB12A PCBP4 PSMB7 APOBEC3G UBE2N SCUBE2 H2BC13 KCNJ11 MTMR12 MAP3K3 ORM2 CYP8B1 ETFDH H3C10 RPL8 ARHGEF15 TUBA3E H3C1 AP2M1 KRTAP10-8 RPS19 RPS17 GNAQ EMILIN2 EDEM1 H4C8 PDSS2 RAD21 TUBA8 BAG1 PLA2G4B CSK NXT1 PSMA1 ATP13A2 SARDH SLC25A17 PSMA6 FGF8 ASAP1 PSMD5 CPAP RUNX1 TRAPPC5 CD80 GNGT1 PSMC2 CHCHD7 CCNE2 GPR17 H3C11 PPP3CB COG1 ROCK2 NUP210 FDXR RPS21 ADCY3 HBEGF PRELP GATA1 ANAPC16 NFATC1 ZNF510 SPRR2F MRPL44 PTK6 PRKCD
Column: medi-104-e44002-s001.xlsx-Supplementary_table_6-Gene_128

Genes (119): RYR1 EGF DBH CHD1L KAT5 GSK3B LDHAL6B TAF9B CD99L2 H4C13 SLC39A3 MRPS9 ACTG1 H4C9 PIK3R1 SP1 RUNX1 GPX4 MAPKAP1 PIP4K2A STAT5A AGO3 SMAD3 CLEC6A H2AZ1 EDN2 ACTN3 NAPG BICD1 PSMD3 RAB10 CASP7 ORM1 H2BC1 GNAI1 GDI1 CTNNBL1 COL4A6 ABCE1 RAD51D PSME3 FBXW2 ROR1 DCTN5 CDC16 ZNF268 KRTAP10-6 PTPN11 NCBP2 DERL3 COP1 MRPL18 RGS9 PSMB9 MAPK8 CREB1 CD59 PSME2 TUBA4B RPL35A H4C6 ACKR3 PRNP PIK3CA NPR2 MASTL CCT8 ATP6V0D1 YWHAQ MZT2B PSMD4 CENPP NOS3 TBC1D17 SKP1 MAFF WEE1 TUBB6 CYP4A22 CDC25B SENP3 FPR1 AHCTF1 RPS3 BCAN RIPK2 RTKN H4C5 TRIM9 CDCA8 COPG1 GRIN2C FZD5 H4C4 CHRNA1 PTPN20 HNRNPK EP300 H2BC9 ITGB4 GPR176 NUP35 TREM2 PSMB6 RPS7 TTBK2 CTSG CPSF4 MTOR MCM4 COL1A1 HAUS1 MYC RPL18A ARHGEF15 WDR43 GHRL TYMS ZNF506
Column: medi-104-e44002-s001.xlsx-Supplementary_table_6-Gene_129

Genes (123): KREMEN2 AKR7A3 PIAS3 TNRC6A H3C1 ARF3 OR51V1 PDPK1 ITPR2 CUL2 POLE RING1 TAS2R3 UBAC1 POM121C ACTR3 TUBA3E AREL1 H2AC8 PPP2R5E H3C11 DGKI MYL3 LYVE1 KDM6A HGS DYNC1LI2 PSMB8 BAG2 SMARCD3 P2RX1 MMP17 KRTAP1-1 ANO10 NAAA GPC5 LOC102723407 H2BC9 MAP2K2 SELENOP TP53AIP1 IFI27 RLN3 PSMA8 SLC2A2 PSMC6 WRN RPS27L PPP6R1 TUBB3 SLC6A3 BRCC3 MRPL47 GOLGA2 CHEK2 CYP2R1 TIMP1 AGXT RACK1 ADAMTSL2 SRRM1 CERK PSMA5 GRIA2 ECI1 PYGO2 NBAS BCAN CSTF1 OR10A5 H2AC14 RPL26 PPP2CA ADCY9 XPO1 DUSP3 WNT3 PLK3 PSMB4 FCN1 MCM7 CYCS TBK1 CDCA8 CSNK2A1 RPL38 EVL KIF18B STAM2 INPP5B AGTR1 EHMT1 H2BC17 IL33 DTL FAU U2AF1L4 OTUB1 IKBKB HSP90AB1 PDE6D PSMD4 LYN GPD1L SOS2 TUBB4A PIK3R2 RPL39L SLC16A8 AMD1 H2BC1 RAD21 HELZ2 CD59 SLC25A32 ATP2A1 TCEA1 PSMC3 TMPO NRAS TRAPPC6B GNAZ CLDN23
Column: medi-104-e44002-s001.xlsx-Supplementary_table_6-Gene_130

Genes (121): RPL29 CCNE1 CHUK CCL1 ALB TADA2A BSG IL7 SCN1B SRSF2 SCN8A PSMD3 DSP CDT1 FOLR2 RAP1B SEH1L TUBA3E H2BC3 MAPRE1 COQ2 PGR LOXL2 HDAC8 H3C6 ORC3 YWHAB KPNB1 KRTAP24-1 MRTFA GTF2F2 KALRN NR4A1 NOS3 TUBB8 PSMB8 RBM17 RIPK1 ANKRD27 FGF1 PSMD6 EXO1 SLC37A2 TUBA8 RPS5 IRAK1 PSMC6 RAC1 ORAI2 MTRR ITSN1 TAF12 DAG1 AGER GFPT1 PRKG1 RAE1 APLN IKBKG AREG H2BC9 H4C9 ABHD4 PLA2R1 ARRB2 NLRC4 BPNT1 PSMA3 H3C7 RXRA PSMB4 H2BC21 UBC MAML1 KPNA7 PPFIA2 ARF1 MAGED2 NHEJ1 EGFR ACOX2 SCAMP1 GAS1 SLC5A1 PSMB3 FBXL18 STT3A BMI1 MCHR1 HAUS1 PIP5K1C LIN9 ARIH1 WDR19 FAAP24 KBTBD7 PSMD14 TAS2R4 ITGB3 E2F3 PSENEN GNG3 TRAPPC2L IFNA10 NCAPH EPRS1 ECE2 EP400 RPS27A CAPN8 UBE2M CENPA GNL3 H3-3B KCNJ5 TPCN2 BUB3 SLC47A1 AXIN2 OR2D2 ACSS2
Column: medi-104-e44002-s001.xlsx-Supplementary_table_6-Gene_131

Genes (118): GALR3 GTF2A1 SLC5A4 H2AC4 CHMP2B SLC44A3 PRKAR1B TGOLN2 PRKAA2 H3C13 PSMB10 KRTAP10-12 RYK SOS1 SUCLG2 CSNK2B RXFP1 H2AX SEM1 VEGFA RPS27A PPP2CB NELFB KIF18A ABL1 GNS HSD17B1 H4C5 NUP88 HAUS8 ESR1 TAAR2 ARHGEF35 AKT2 LGMN RPS10 KPNA4 PSMD11 PRPF6 COPB2 HPGDS RBBP6 MET B2M LPCAT1 RPS15 H3C1 OR52E2 PCNT PRPF38A CHRNA2 FGF11 DYNLL2 ATR PDE1B BSND EBAG9 H2AC14 AR CPNE3 PDPK1 INSIG1 UBA1 PSMD13 UTP15 E2F1 H4C4 ASPH NOTUM ING2 TUBA1A PDE6A PSMD6 SIGIRR ABI1 LRP4 DAPK3 AMN H2BC13 SYTL4 PSMD1 OGT PSMA8 PIK3R5 PTGER1 DYNC1H1 DDHD1 PSMC2 CCNT2 MC4R POMGNT1 FNBP1 SPC25 FASN H4C13 MRPL50 SLX1A ITSN1 FEN1 NOL9 COL11A2 MTX1 TAS2R5 GAB1 CCNB2 COPS7B ARRB1 CSNK1A1 PECAM1 APAF1 PSMA3 TMED7 PAPSS2 H2BC3 SNRNP25 UPF2 MUC5AC MDM2
Column: medi-104-e44002-s001.xlsx-Supplementary_table_6-Gene_132

Genes (117): COL5A2 TNFRSF10B VAV1 RPL35 GCKR ASB2 ADGRE2 H2BC3 MAGOH AGO2 LPIN2 CGA GDPD1 GNMT CYB5A ELOVL6 PDGFRB OR4D6 CENPH RLIM ADCY7 CTNNB1 GNG2 ROBO3 TRIM27 SRC WIPF1 AR GNAL OPRK1 SEC22B KLC4 PSMA1 COL4A2 BRCC3 PDP2 UHRF1 NSD3 LGR6 TRIM68 HCRT H3C11 LIN54 RPL22L1 CHUK CHST5 SCNN1D ARHGEF35 CBX6 RPS23 UBA3 H2AC8 RPL4 H2AZ1 SLC6A20 P4HB ABLIM1 RPA1 UBE2E1 PSMD11 NCSTN BBS5 SPTLC2 NFKBIB H4C5 KIF3A PPP3R1 CHMP3 SLC39A1 ADRB2 B4GALT1 KCNJ9 SUMO2 POLR2K CMBL RAB5C DYNC1LI2 SCOC OR51L1 PPY PPARA FZR1 NOTCH4 LMF2 WWP1 ABCD2 PLN PSMA7 CDC25C ACTG2 DENND3 TUBA1C RMI2 PSME1 TUBB4B KRT77 TAAR6 TAL1 HSPA9 PDS5A RPS14 TAS2R16 DGKH GNGT2 POLR2D SFTPA2 NMUR1 SLC18A3 HOXA2 SKA1 HNRNPA1 SUPT5H HGFAC TMED9 ARHGAP19 HIF1A STAMBPL1
Column: medi-104-e44002-s001.xlsx-Supplementary_table_6-Gene_133

Genes (115): ADAMTS8 PSMD4 TRAPPC9 OR51G2 TOMM20 SLC9C2 CDK5R1 ZWINT AP2A1 PPIA KAZN CWC22 KCNJ8 DHX9 BARD1 SOCS1 GRB10 H3C7 GTF2H2 H3-3A KCNJ3 RHOU TERT PLCG1 RPL22 NRP1 H4C5 CCT3 MAPK3 GNGT2 CACNA1A ARHGEF33 UBQLN2 TERF2 NEU1 DPY30 EEF1E1 KAT14 OPN1SW RANBP2 RAB6B IRF2 F2RL3 BCL2L14 RPL9 FCER2 PSMB3 USP47 H2AC20 ISG15 SLX4 NNMT CRNKL1 STAB2 F8 RPL15 CEACAM6 TUBG1 YWHAE SRC PDE6B CEP76 TAAR8 CYP4F11 H4C4 HMOX1 PRKAR1A IFNA2 DCAF13 UQCRH VAT1 GNG3 UBB AGPAT5 SUPT16H PSMC1 RPS6 TUBB2A GSK3B H4C9 LIG1 SLC6A18 PSMD13 RYR2 LGMN SHC2 H2BC9 OS9 TMED2 FADD SKP2 HUS1 CD86 BUB1B PRKCA H4C1 SLC20A1 C3AR1 LMNB1 COL15A1 ALDH1A1 SOD1 NSMCE1 CHUK UBA52 RNF114 PSME3 AKR1C1 PLIN3 TMOD4 TUBA3C CBL PSMB10 MMP3 SEH1L
Column: medi-104-e44002-s001.xlsx-Supplementary_table_6-Gene_134

Genes (116): KIF5A CHST12 NDUFA11 PSMD12 AHCTF1 ALG9 UBB POGLUT1 IL27RA GTF2F2 CSNK1G2 EXOC4 OR51E2 TOP3A CTSL RPP14 NOL6 PSMB4 PSMB11 RCVRN CALM1 UBA52 TAAR1 EPHB6 PTAFR RPS6KA5 PCNA SUMO2 H2AX COQ7 PI4K2A AP2A1 TUBA4B ARHGEF33 DLAT NOP56 GNG13 NUP42 PSMC6 TUBB2B NPPC MGAT2 SLC35A1 ENAH H3C1 SLITRK3 TOMM5 PSMD2 GABRB1 H2AC14 TAF1 H1-4 SIN3A KAT6A UBE2D2 DUSP9 PPP2R1A H3-3A PMS2 XRCC6 GOT2 KIF19 SOX17 RBP1 ALDOC USP8 H2AC8 SLC4A10 MAPK11 OR51A7 LZTFL1 PSMB5 TCIRG1 MTA2 CYP2C19 ATP1A1 CEP192 ARHGEF2 H4C2 SEC13 ADCY4 SLC6A3 PRSS1 VARS2 SLC7A6 TUBB4B FEM1C AGO1 H2AC4 ARHGEF38 PSMF1 RAD50 U2SURP KRTAP4-3 APP DYNC1LI2 POLR2G EPS15 H1-5 BRIP1 CYP4F22 SLC10A1 NAPA CENPK SNAI1 ESCO2 CXCR6 POM121 LAT2 RPS25 MYO9B MAP2K6 PTCH1 MUC21 CCKAR NRAS
Column: medi-104-e44002-s001.xlsx-Supplementary_table_6-Gene_135

Genes (114): RFFL LDLR MTF1 TAF1L H3C7 COL6A6 XRCC2 SLC25A26 HBG2 WDR43 NARS2 H2BC21 PSME3 AKT1 H4C4 GRIK3 CALM1 VRK3 IRF7 PROK2 PRIM1 POMGNT1 IGF2R PIGS MUTYH VPS4B PCNT RBBP8 UBA52 GNG11 H3C10 WDR20 UBE2E1 CACNG8 RNMT RPL10L COMMD10 H4C9 ARID5B NNMT INSL5 MLKL COG2 KRTAP5-3 TAF7 ELOC TUBB3 PPP2R5E PDK1 PXMP2 TRAF7 CDKN1A UCP3 RRAGB VKORC1 TUBA1B YWHAZ KAT2B CDK6 CHD3 ARF4 CPNE6 RPL23 NPHP4 WASL DYNC1I1 GNRHR NCF2 ELF3 CHUK DYNC2H1 KDELR1 PSMB9 RYR3 RPLP2 PSMB5 RBCK1 CD55 H2BC26 CHMP7 ARHGAP8 SLC9B1 FGF6 PSMA6 RPL14 MEN1 PPP2R1B CTLA4 SMAD1 PTDSS1 XRCC6 ATP6V1D LAMTOR3 NUP42 GNG4 OR51B5 OR51T1 ACOT12 PSMB11 MUC12 LPAR4 ADAM19 PSMD8 NUP155 POLR2H ABCA1 HUWE1 IFT122 HIPK1 SRSF1 CKS1B SLC7A5 H2BC3 PSMB7
Column: medi-104-e44002-s001.xlsx-Supplementary_table_6-Gene_136

Genes (116): PSMB2 SEC23A PRKAB2 H2BC13 SLC9B2 USP3 CAPN14 PSMD4 RPL36AL PSMD1 PSMA6 PSMA8 PSMA2 UBB ACSM1 NMU KCNJ2 TADA3 NFKB1 RIOK3 MDC1 SAP18 PSMA3 ADAMTS2 AKR1C3 CDK2 GNGT1 H2AZ2 HS6ST1 HDAC11 TIMM22 MRPL15 TUBB8 FXYD7 ARHGDIG PPP3R1 H2AC14 VCP KCTD6 TRAPPC2 LYN B4GALT1 H4C5 CCNA1 NR3C1 ECM1 COG7 CCL19 RMI1 RAF1 HTR2C NPL LCE1B CDC20 FBXW9 PSMC2 TFDP1 HDAC2 KNL1 ATP1A1 TLR5 OR51I1 ITGA7 LSM6 POLR2K PSMB9 ABHD3 APOE SH2B3 ZNF324 RPS27 TNF PSMF1 H4C3 MVB12B DNM3 ACSM6 IFT140 RPL39L NFKBIA PRKACB HES1 SMURF1 GPC2 PSMD10 RYBP RASAL3 HDAC6 RHO H2BC26 FTL GRIK2 BUB3 FZD6 COPG2 ZBTB35 UHMK1 DNAJB1 KLHL3 CYTH2 ABHD6 UBE2V1 POM121 EREG B9D2 H4C1 FNTA H2AC4 STX4 TRA2B UCP2 GNAT2 NUP43 STX1B CD320 SLC26A1
Column: medi-104-e44002-s001.xlsx-Supplementary_table_6-Gene_137

Genes (119): STAT3 H4C2 HSD17B11 NFKBIA MAPK11 H2BC3 IKBKG SAG MANBA COX8A PSMB3 TAF12 BRK1 PRKCD PRKAR1B SLC8A3 LMAN2 ITSN2 TFDP2 CSTF2 WDR33 ALDOB PSMD12 TMEM67 ADCY1 PSMC3 AGPAT3 TRAPPC4 PSME2 LIMK1 RPL30 GDPD5 PPP2R1B PRKCI H2AC8 SRGAP2 PTRH2 MBIP SCCPDH HECTD3 GNL3 WNT2B RAF1 TRIB3 FXR1 ZDHHC7 POLA1 OR51Q1 CBX5 EFNA2 RFC3 UBA52 GNRH1 GTF2E2 COG3 ARHGEF38 DLG4 PTEN TAF5 NSL1 FXYD1 RPA4 ASB15 RPLP1 PSMB2 CNGA4 LYN CHMP5 H2AC17 PTPN6 CAPNS2 CCKBR SLC10A6 PTK2 LMBRD1 MAFG HMGB1 ZNF671 SKA1 PSMC5 RPS17 SP3 AKT2 PSMD6 AGO2 DNASE2 ACTR2 RXFP4 PCCA DACT1 TRPV6 SLU7 RPA3 AURKB H3C7 UBE2D3 KCNS1 ADM2 KPNA5 DDX21 OR51S1 H4C3 ACOT4 LMOD1 PPFIA4 CAPN9 SPRR2B PSMF1 PSMB8 STAT2 GLYATL1 H2BC11 HEXA PSMB4 RBBP4 TRIM21 DYNLL2 CSK UBE2C
Column: medi-104-e44002-s001.xlsx-Supplementary_table_6-Gene_138

Genes (115): SRGAP2 SAA1 H4C1 SLC30A5 CYC1 MMP12 UGT1A6 UTP15 NCK1 PSMC1 TTC8 PSME2 PSMB8 MSH2 H4C11 ZNF416 ADORA2A POLR2E H3C12 CXCR4 CHD1 GPAT4 PSMB2 DLG4 ARHGAP23 TRIM8 CENPF F2RL2 TADA1 FOS MAPK10 NUP153 RPS26 CENPO GALT H4C5 MMADHC BMS1 PSMB3 EHMT1 KCNK17 PPP2R1B SLC6A5 USP19 BUB1B PSMB11 IMMT OTUD7B PSMB10 PSMD2 PIK3R4 PTPN4 SNAP25 FRAT1 KNL1 RPL35A MAPKAPK3 SCG3 RELA SEC23A GRIP2 H4C4 RACGAP1 TAOK1 RPS24 TUBB4B PSMD6 KDELR2 TAF13 CEP41 LEFTY2 PF4 CSNK2A1 SP1 EBI3 CDK7 PRKACG H2AC4 CDKN1A OR51F2 ASB10 ORAI1 HNRNPK LAMC1 LHX2 GUCY1A1 DYNC1H1 MAPK14 UIMC1 RAB3A SSRP1 COPS8 BST1 IKBKG CANX PSMD10 ALG9 NCBP2 H4C2 CDC73 AKR1C4 ASL TRAPPC1 PRPF4 ACAD9 PLPPR1 WNK2 STAG2 PYY PTK2 KRT39 GPX2 ARHGEF17 ARRB2 LRRC41
Column: medi-104-e44002-s001.xlsx-Supplementary_table_6-Gene_139

Genes (110): MOV10 MMP9 TGFB1 SOD3 PPA2 ARL6IP5 PBRM1 ROBO2 KHK ATP7A RPS14 HEYL DFFB CENPO PSMB3 ITSN1 PHC3 PSMD14 ACBD7 PSMD12 SEM1 KIF14 H3C4 OR8J3 PSMA2 NELFE TP53 PCF11 CYFIP1 COPE CCNE2 RGR MCHR1 RPL37A H1-2 AVPR1A PIPOX ZNF586 NDUFAF3 KLHL42 FBXL12 PMF1 H2AC8 PPID CCNH TLR7 BLM LUZP4 PSMB5 CDC25A XCR1 NUP85 RPL27A SEC13 APOA4 GABRB3 DEFB127 CDS2 PRSS2 PSMB10 STX5 CTSV ABI2 KCNK5 KRT35 UGGT1 RHOB IKBKG PTPRA H4C2 CTSC UBC PSMD5 OR2T35 SERPINA1 SV2C TMED10 DPEP2 IFNB1 PSMD4 NCOA6 PLA2G2F CEP57 CCL25 AGO3 PRKAG1 DNM1 ADAMTS2 IL1A FBXO10 SLC2A12 PLAT CNOT1 CD40 H3C10 PPP3R1 NCBP1 RBBP7 SOX3 MED15 PSMC3 TADA2B F2RL1 UBE2G1 ALG3 SUV39H2 COL9A1 CTRB1 GRIA3 CEP162
Column: medi-104-e44002-s001.xlsx-Supplementary_table_6-Gene_140

Genes (108): SPTAN1 KL RPL13 DDB2 GALR3 PPP1R1B VAMP2 RPL12 DHRS4 PRKCG H4C4 SLC27A4 PRKCB POLD4 PSMB4 KIF13B AVEN FUT3 E2F4 SLC25A4 H4C16 LHX3 CACNB2 FN1 APOC3 OR5I1 LRFN3 CCNB2 MUC5AC FKBP5 MPST RPL21 DAGLB YARS2 PQBP1 H4C1 AGO4 CAPN11 ELOA2 NFATC2 LCE1C EMD FOXK2 PSMA6 PSMC5 CAMK2D TYK2 ACSF3 COA4 MANF ATP5MC2 TFAP2C HTR7 RPS27L H2AZ1 PELI1 TUBA3C PPIL1 ATP9B CD40 PSMC3 OR14C36 SYNJ1 GTF2F1 TNFRSF10A CHEK2 FBXO44 KAT6B MAPK1 BTRC SREBF2 CENPE PSMD14 MYL12B CCR9 ASB6 POLD2 CRYAB ST6GALNAC4 H3C10 ISG20 UBR4 KIF26B HSPA8 DNA2 UBA52 LMNA GLCE CCT2 WASF1 EME2 SLC22A3 CXXC5 TNKS CYP2S1 H3C7 ZNF446 DCAF13 CTRB2 AATF CBX2 BET1 MAVS CPSF2 H2AX PSMF1 ACOT8 NDUFV2
Column: medi-104-e44002-s001.xlsx-Supplementary_table_6-Gene_141

Genes (106): AHSG RAE1 CALCA AP1S3 EPAS1 TUBA3C GRIN2D H4C2 AGO3 RHOQ AVPR1A STX17 PSME2 NDST4 ANAPC2 TRHR MMP7 ABCA3 PLK1 DYNLL1 CEP57 GGT6 TSR1 WASL RCE1 AURKA KRTAP26-1 COX14 NKIRAS1 FOLR3 HTR3A ALG6 OR1F1 ACOT4 APC BCL2 DYNC1I1 GLRA3 UBA52 OR2M7 NPFFR1 CENPI PSMC2 H2BC5 PPP2CB GET1 FABP7 SMC3 YWHAG ALG11 GUCY2D SLC16A2 RPL8 STAT1 SDC2 SCNN1G ERCC5 SH3GL2 BRPF1 TAS2R16 FBXL16 LEO1 CEP250 IL3 PPP2R5D IFNA1 PLA2G4D NUP93 H2BC12 WARS1 KMT5A VAPA HIC1 ZNF264 PSMB11 RPS4X PSMD13 H1-0 KRAS MKRN1 DIAPH3 RPL5 LIN52 NUDT21 NUP62 BRPF3 SMAD4 AHI1 H2AC4 PRKCG SMURF1 COMMD3 SEM1 ALPP SCN3B TST POLR2F H4C16 PDE12 HSD3B1 MANEA TUBB1 HSPA8 NOL6 BARD1 HNRNPD
Column: medi-104-e44002-s001.xlsx-Supplementary_table_6-Gene_142

Genes (104): RPL10L SUPT4H1 IL6ST MAPK7 SLC3A2 PTPN2 GABRA6 UBB COMMD7 PSMD3 PLCG2 HEY1 SPON1 CACNG2 SMO KRTAP9-9 DRD2 MC5R MAPK3 H2BC12 P2RX7 IL2RA RPS23 MAPK11 PLTP HSD3B2 CSF2 PSMC2 LPIN2 RPL3 PPP2R2A BTRC ALG6 AP1S1 SPC24 SRP14 ANAPC7 MAP3K7 IVD RPSA GNA13 RAB8A CMC4 EFCAB7 CLTA ODF2 CDC26 RAC2 CAMKK2 REV1 RNF6 CXCL12 TUBB4A GPX7 OR2B2 PSMB6 OR2T12 COX5A NCOA2 F5 ARPC4 VEGFA PSMB9 STRN SLC25A20 KIF15 SNRPD1 PPP2R1A COX6B1 VHL GOLGB1 COMMD9 ZNF217 AGPAT3 FASN KMT2D SUZ12 ZNF184 PCNT TUBA3C TTYH1 FKBP1A H2BC5 POLR2C MMP20 PSMB8 CENPE RGS22 PSMA7 DGKQ H3C7 XRCC4 SEH1L ANAPC15 H3C10 PSMD1 RPL23A SLC26A7 H4C8 GNG13 DPM2 PSMB2 CYP7A1 NUP54
Column: medi-104-e44002-s001.xlsx-Supplementary_table_6-Gene_143

Genes (103): GNGT2 YWHAZ TAF1L NUP88 CYC1 PLPP6 UGT3A2 ARPC1A RPL10A PCYT1A H2AC4 DCUN1D2 TAC3 PRKAG2 PSMC3 LAMA4 ALOXE3 PDGFRA SOST CAPZA2 MYH9 H2AC7 METAP2 HUS1 PSMB8 DERL1 RPS9 NUP93 TOMM20 IL2RA CDK5RAP2 MAPK8 UBA52 SIRT1 OR2C1 EDEM2 AURKB CAPZA1 SLC20A2 GNB2 GABRB2 SPTBN2 PRDX5 OR2T33 L3MBTL1 KLC3 TAOK1 SRRM2 SOS1 TCIRG1 PSMB10 ZCRB1 H4C1 LEMD2 BTD PSMD7 SEM1 UBE2N RHOBTB3 WEE1 AMBRA1 MMP13 TUBGCP3 SLIT1 PIK3R1 STS MAFK PSMA5 RPL36AL CCR8 POLE PSMB9 GNG10 KRTAP4-6 GTF2H4 SEC11A TOMM7 DNM3 RPL26 PSMA1 SSTR4 IQGAP1 H4C8 STIM1 GPHA2 TRPC4AP WNT10A OPN1SW NOS1 USF1 JAK3 RNF138 PAPSS1 CD14 TRIB3 TRPV3 NMT2 TUBA1A ZNF213 KIF2B TUBA4A SLC39A4 NUP43
Column: medi-104-e44002-s001.xlsx-Supplementary_table_6-Gene_144

Genes (102): NRIP1 PTPN11 MLEC PIK3R2 RUNX1 PSMC3 UBA52 BCL2L1 KRTAP4-5 PDPK1 SLC33A1 PADI4 ALOX12B TP53 SGO2 ARAP3 SNRPF IRAK3 UBC POLR2G NUP98 DCTN1 TPM4 PRMT1 RRN3 GNG12 PTGDR FZD10 PLK1 H2BC26 PRR5 GSTM4 ACP6 STON1 PSMB10 TBL1X UNC5B RPL39 CAPZA2 LCN9 RANBP2 CACNA1I PMF1 H4C2 TPP2 ABL1 GSTK1 NMUR2 H2BC15 CTNNB1 ADCY4 F2 DNMT3B KLB RPL29 PSMB3 GLRA1 COG5 RAP1A ACKR4 SLC23A1 BBOX1 DHFR GNG11 LHFPL2 DDX21 GSPT1 RPL3L ADRA2A LMO1 FAHD1 OR2AJ1 AKR1B15 RAC1 BEST1 YKT6 IRAK4 COL4A5 DCTN3 CENPT HCK NCF2 ERBIN EXOSC1 SGK2 NUP214 KIF3B BRIP1 USP21 GNGT2 THBS1 LUM HERC2 TRAF6 AGO4 TUBA1C GINS3 CNIH2 RPS10 RPLP0 TGFB1 PSMD11
Column: medi-104-e44002-s001.xlsx-Supplementary_table_6-Gene_145

Genes (102): CENPL SSTR2 ITGA11 ABCD1 PSMD9 AMBP FBXO4 GNG4 GNGT1 LYZ TUBB2A SPC24 PDE6A CYP21A2 ANKRD28 BIN2 TPH1 HSPA1A TUBA4A PRKCB D2HGDH RAB1B SLC5A12 SRRT ACD RPL14 GTF2E1 EXOSC10 PEBP1 POP1 C2CD3 PDGFRA RPS2 NPM1 GNB3 H3C14 KIF6 HBEGF PSMB11 GET3 H2BC12L MAVS PSMA7 SAMHD1 YWHAE PSMB7 HDAC1 GABRR1 RASA4 NUP58 KERA TIPE2 MLKL NUP153 RBX1 RPS27A UBA52 KAT5 AGER COX7C KRTAP13-1 DAB2IP PLPPR3 PRDX1 BMS1 TUBA1A CACNB3 MAGOH H4C1 CHMP4A GPHN PSME3 TAF6L OR2T8 TFF3 UBB PPP2R3B SMAD3 ANAPC11 ACTL6A PSMB9 PCYOX1L H3-4 TAF9B BCL2 CLASP2 H3C10 ANAPC13 MAT2A PPP3CB FBXO21 PSMD10 DRD3 HLA-DQB1 LIN9 H4C3 PSMD2 CEACAM5 CDC7 KIF2B SF1 ALOX15B
Column: medi-104-e44002-s001.xlsx-Supplementary_table_6-Gene_146

Genes (102): UGP2 CYCS TFF1 SGO2 SATB1 IDH2 H2BC15 GSPT2 OR2G3 BSG BAX PSMB6 GNAI1 GNA12 ARF4 MYC RPS21 ERI1 EP300 SLC43A1 PYY DCTN2 OPRM1 TAF15 PRKDC CUL2 AGTR2 SCNN1B KRTAP4-1 TUBA1C GNG5 KMT2D REEP4 DYRK2 KLB ASB17 MET AXIN2 PSMD7 CASK ASB9 AKT3 CIITA PPP2R1A CLASP2 RPL27A ADAM10 PSMD10 ELOC NUP58 GNG4 PPARG NCAPG RBBP4 USP7 AKAP9 NUP62 SLCO4A1 PSMA1 KLK3 CDO1 PSMD13 RAB8A BRAP SPARC COG8 CHUK ASXL2 DHX38 CDC40 FBXL8 NADSYN1 PSMB7 PTGES3 TUBB2B BMX H3C12 DNM1 EDNRA PSMD6 PDE6B ECI2 LYN PRDX6 AMACR CD209 XPA PSMD8 NUP85 ALPI RPS11 PSMB11 RBPJ H3C15 KIF18A KCNJ4 SMAD2 H4C2 LTA4H KIF27 CYP8B1 DYNLL1
Column: medi-104-e44002-s001.xlsx-Supplementary_table_6-Gene_147

Genes (99): AVP SOS2 TUBB6 RPS6KA1 TLN1 PIN1 DGKZ CD40LG SLC22A8 THBS4 SPTBN5 BDKRB2 CDS1 RTEL1 OR2G2 RPL13A DEPDC7 ITGB3BP ACBD4 PPP2R1B CXXC4 PSMA8 PSMD1 APH1A SETD1A H2BC12L UBE2I CLASP2 LIN37 RPL13 PSMD12 EIF4A3 GTF2H5 MDC1 MTMR8 MTA1 STX1A SEM1 SNRNP48 CHRNB3 PSMC5 MID1 EMILIN1 CDKN1B RPS29 RPL22L1 RUVBL1 DPY30 CCL25 TUBA1A NDUFB1 CCL28 OR13J1 AANAT TMED3 GTF2F1 SORD LRFN1 ELOC GLP1R PSMB9 CCND1 HNRNPL CDC16 PIK3R2 RPL28 FDX2 LIN54 NLRC4 CXCR2 HRAS CASP9 SLC22A13 BMI1 KCNJ4 HEPH LMO7 CAND1 RDH13 ATAT1 DDO RPS7 ARFGAP3 SLN RAC1 H4C11 HBE1 TBC1D13 SCN11A MAD2L1 H3C10 TPST1 UBA52 GNAT2 CCNA2 UBA7 CHGB RFNG NOC2L
Column: medi-104-e44002-s001.xlsx-Supplementary_table_6-Gene_148

Genes (99): GNG4 H4C15 MYL1 SLC7A11 ADGRE3 COG1 CMTM6 SLC6A19 SRD5A2 H3C4 TGS1 RAB1A NUP205 SHC1 TSR1 OCRL OR12D3 NOD1 UBB PSMC6 BAG6 NUP107 PLCB2 SERPING1 RPL23 ACOT1 FRS3 TXNL4A SKP2 KCTD6 LOC102723407 SLC32A1 TUBA4B GABRG2 RSPO1 TFAP2C GANAB MGRN1 MCHR2 HDAC2 VPS72 KL PSMB9 CD40LG TUBB3 H2AC6 MAD2L1 RBL2 TUBGCP6 GIT1 USP39 GAD1 PSMB3 RPS26 PSMA8 PSMB7 CCNK BTC ANAPC15 OXTR SEC24C COQ2 MAN2C1 LOXL4 LELP1 FOXL2 TUBA1C MAG PSMD6 UBA52 OR2B11 SNRNP70 GSTA4 KPNA2 RPL11 DYNLRB2 KIF2C RPA2 ASCC1 ANAPC10 UBAC1 PTPN13 HBG1 RPS4Y1 CHRM1 RPL38 PIK3R3 PSMD2 ANAPC7 HRH4 OR10G3 RIC1 IL6 POLR2E TLR9 POM121C CHRNA6 YWHAH UQCR10
Column: medi-104-e44002-s001.xlsx-Supplementary_table_6-Gene_149

Genes (99): H4C14 MAP3K5 CREB1 NDUFA12 TCTN2 ARRB1 LIPG UBB PSMB3 CCP110 UBE2M ST8SIA3 RPS8 ENDOD1 PRCC CYP4F2 HAUS2 PPP2CA RAMP2 PTPRZ1 RPL37A PCYT1B GAMT TIMP1 IFNA7 GBP6 RPL41 CEP164 PIK3CG SFN F2R KCNC1 CACNA1B TAF9 ATXN7 PSMD12 PSMA3 ARPP19 USP8 RNF144B RAD21 ERCC2 RPSA WIPF3 PARP14 H4C15 NLRP1 SUMO3 SIN3A MED15 PSMD7 DNA2 OR6F1 ELMO1 FBXL18 ZDHHC21 PREB CCR6 INS RPL9 GNG3 CHRNA5 GRM5 E2F8 BIRC5 PTCRA AURKA YWHAG TNIP1 SLC2A13 PRKAB1 RGP1 SI NUF2 PSMF1 UBN1 DNAJC19 RPL19 UGT2B7 HNRNPH1 ATP6V0E2 PSMA5 TRMT112 GALNS DAB2IP PTPN6 TICAM2 PTTG1 MTNR1B CYSLTR2 AHCYL1 DCTN5 MKRN1 SLCO2A1 BLM ADAMTS14 ACACA SPRR2E MTMR14
Column: medi-104-e44002-s001.xlsx-Supplementary_table_6-Gene_150

Genes (99): PDE10A NDUFA6 VPS37A SF3A2 PLEC VDAC1 GRIK1 PSMD3 H4C16 TNFSF13B TUBA1A S100A8 NUP98 ARL13B FBXO11 FSHB PYGO1 NPR1 MRPL24 SF3B4 H2AC25 CDK1 IFT172 PLB1 CD2BP2 PRIM1 LOC102723407 ZWINT CNOT3 RPS18 CEP57 RAD21 G6PC3 LAMTOR5 PSMB2 SLC25A4 HBD RPL39L GLA PRKG2 TTR UBE2V1 SNW1 MX2 PSMA2 BARD1 H4C14 ANKRD9 PPP2R1B LIPN RXRA H4C12 SPHK1 CAV1 RPL12 PSMA1 ACTR1A APLNR UBA1 RPS9 CXCL13 CCNT1 OR2D3 ADCY4 NUP43 CEP152 ADRB2 TAF13 PC FRK PHC1 CLCN5 CAPZA3 NSMCE3 PSMD10 DHRS3 FERMT3 HDAC3 TUBB3 SMARCB1 FGF1 PSME1 H2BC1 SH3GL2 ITGAV PSMD2 SAT1 SLC26A4 PSMB7 RPL4 NAT1 UBB NTSR2 FBXO31 ELP6 PENK COP1 OTUB2 CAMK2G
Column: medi-104-e44002-s001.xlsx-Supplementary_table_6-Gene_151

Genes (98): TARS2 KIF4B TFDP1 GNG7 FGF9 YWHAG TUBB8 NUF2 LIPH NUDT19 H4C12 EXOSC1 FGF2 OR5AU1 CENPN SNRPG RLIM TAF4 DYNC2LI1 KCNA5 MAPK14 RPS14 MAPK1 SPTBN5 RPL15 PSMD9 NDUFA13 SERPINE1 RHOB PDGFRB OGT ASF1A GNB2 RAPGEF1 PTAFR MAGED1 PFKL OIP5 IKBKE MUL1 ZRSR2 BET1L ANO5 HPS1 ALDOA H3-3A RPS4X SNAP23 SLC17A8 NMNAT1 SEC13 SEC31A ANXA1 CYP4F8 H2BC12 LEF1 NUP214 YEATS2 HECW2 SOCS3 RXRA SGO1 SMARCC1 COPS4 CASC3 SOX7 H2BC14 CCL13 PSMC3 FBXO32 PTPN4 MYC PHC2 LIPK LIN7C KCNK9 PSMC1 OR6B3 FOXO3 RPL36 ATP11C SLC30A6 GDPD3 TUBA1C GUCA1B HSPH1 TRMT1 SIAH2 PSMD1 SST UBB CYP4F11 RAMP1 STUB1 CIT SLC26A3 RPS28 MDM4
Column: medi-104-e44002-s001.xlsx-Supplementary_table_6-Gene_152

Genes (97): PPP2R5D PSME3 NDEL1 SSTR4 CDK1 MTOR PPP3CA MRPL9 TFDP1 UBC TDG UTS2R FGF23 MAPK14 SNRNP200 LIPJ RPS27A PCBP1 IKBKG TUBAL3 H2BC14 DYNLL2 ACTR1A RXRA ARHGEF9 SESN2 ATP6V0E1 EXOSC10 DNMT3B RPLP2 SLC9C1 MEAF6 H2AC20 VNN1 FOXM1 PROKR1 OR4K14 SLC5A10 JUN PGD KAT5 PDHA2 SCN9A MAP2K2 USO1 SEC23IP DYNC1LI1 RARRES2 PRKACG RPS6KA5 UNC13D ATP2A2 ASS1 RPL23A PSMD1 ELOB OR13D1 HTR1B KIFC2 KPNA3 MAU2 PSMB8 POLR2F PAK2 CUL4B AGO4 DUSP5 FIS1 HERC3 CYP4F3 PKN1 HTR3B ANAPC16 RPL36A CYP4F22 GHRL GATA3 VAC14 POP4 ABCD1 SLC19A1 RNF2 ADRA2A ETNPPL TLN1 NBN MZT2A IFNA14 FBN2 PFN1 GNG12 PPARA USP18 SLC9A9 PSMD4 USP48 ABCC6
Column: medi-104-e44002-s001.xlsx-Supplementary_table_6-Gene_153

Genes (96): TPX2 TGFA FGF5 FUCA1 ADCY5 RDH5 RPL17 OR9A2 TOMM6 CENPC CENPN TACR3 STX4 PSMD11 NRAS SRP9 COL2A1 ADA2 PHC3 CDC50A RXFP3 HTR5A PCCA RPS21 CDC37L1 KCNC3 PSMD1 PLK1 UBE2D2 BRCA2 PAFAH1B2 NMUR2 SLN MDM4 COX4I1 ESR1 TNRC6B GRIK4 MITF PSMB5 FBXW5 SATB1 PBRM1 CYP4A11 H2AC21 RPS27 TNKS GBF1 DAXX PDGFRA KRTAP5-11 SEC24B HNRNPF PSMB4 SLC35A2 CENPK PSMB10 RAB2A CAT POLR2L CDKN1B SMPD3 IQCB1 SLC6A8 PRICKLE1 MAPK8 USP12 SEC22B PSMD2 LDB1 ENPP6 IFNA13 RPS16 FRS3 CANX NCBP2 SLC16A1 ATP2A2 HBEGF RPL10L VEGFC HSPG2 POLR2D SLC35C1 OR4K15 CNTRL CDC16 COXFA4 DYNC1LI1 ARNT2 ARL3 IFITM2 MAPK3 HERC6 SOD2 LAMB1
Column: medi-104-e44002-s001.xlsx-Supplementary_table_6-Gene_154

Genes (96): CENPC FBL RPL36AL MRPL18 NDEL1 SEM1 SUMO2 RPL10A FOXO4 FGF2 NUP93 CBX2 EXOC6 ATP6V1A MAP3K1 LPL TUBGCP2 MAGT1 CHUK FIP1L1 H2AZ1 IDO1 IFNA17 MAPKAP1 KRTAP5-10 MT-ND6 OR2AP1 LUM PEX26 BCO1 MCFD2 INPPL1 YY1 PSMD4 MRM3 FAF2 KLB PSMD1 H3C14 LGR5 INO80C ANO6 GALR2 PDE8B SOCS1 GOSR2 TF ARF4 CNTNAP1 TRAF7 RAB6A DRD5 CEP83 EHMT2 RFC5 RPS27A HACD4 CDKN2C ARHGAP9 IMP3 DOCK8 HTR6 CEP135 COX7B E2F4 CSK LRRC4B H4C6 CYP7B1 FGF8 PPP2CB PVALB CCR5 HERC5 ITPR1 PLA2G15 PRKACB SLC7A7 PLCB3 POLR2H CUL4A CHRM3 IQGAP2 P2RY1 DIABLO KCNK3 TUBA1A PPP1R13B GNG5 RNF185 SF3B5 PSME1 POM121C ARRB1 PSMD13 ERBB4
Column: medi-104-e44002-s001.xlsx-Supplementary_table_6-Gene_155

Genes (98): SLC26A2 POM121 PSME3 SUPT16H METTL14 CLIP1 RPL39 PAM16 UBE2Q2 CDK2 MT-CO2 FA2H PSMA1 TRAPPC5 LAT CCL22 RPP25 CES3 ESR1 SAP30 NRIP1 FBXW9 NEIL1 NCKAP1L PSMC3 AKR1C3 PLK1 LIN52 MDM2 H2BC17 CCNA2 TLE3 DLG2 COG7 KRTAP9-3 LRAT LOC102723407 PSMD2 POLR2I CYRIB H1-5 PNLIP TBL1XR1 ITGB7 CSNK2B H2BC21 H4C6 PPFIA1 NALCN PSMB4 ARSB GATA3 NUP107 H2BC1 PRKAB2 HERC1 BAG2 PSMD5 PSMA6 VPS28 OR6C4 ALG10 GPR25 RPS7 ZNF343 KCND3 TOMM70 EGF PMCH HNRNPA3 PKLR BBS1 IFNA4 PPP2R1B RBX1 AGT KLRK1 BBS7 PIP4P1 CLCNKB RPS4Y2 H2AZ1 GRM6 H2AC18 RXFP2 PTGIR MAP3K8 EFNB3 ADCY6 MRPS5 SLC36A2 KPNA7 MCM4 TUBA1C CPD FZD4 ADRA1B MAPKAPK3
Column: medi-104-e44002-s001.xlsx-Supplementary_table_6-Gene_156

Genes (94): LSM3 ADORA2B DIAPH2 CES2 TREM2 OR6C2 CTSH HAUS8 H4C13 USP18 FBLN5 PSME1 RGS8 RPL27A CD80 ANO9 H3C15 RPS27A STX18 NUP50 H2AC6 RPL38 PSMD7 CCNT1 PSMC2 RAD51C DDX46 STAM2 KRTAP4-8 KISS1 PSMD2 TUBA1B CLTC PLD4 RPL27 HNRNPUL1 CHRNA9 EXOSC4 MIS12 DCTN2 PPP3R1 KCNK7 KCNJ11 RASGRF2 COPG1 H2BC1 IRF7 FBXO5 NTS CEP135 SLC24A2 PRKAA1 RPL32 DET1 FANCI ARL2BP EP300 THEM5 CSF3 DUSP6 RAC1 SHMT1 JUN NIT2 CXCR5 E2F3 LMAN1L H2BC17 TUBB4A PTPN11 DGKE PSMD13 UBA52 FABP5 MAPKAPK5 PSMB8 KIFC1 VAMP2 PRDM9 TRIM21 UCHL1 GOSR1 PSME2 MT-CYB MLYCD NCOR2 CCR3 GABRA2 SPTBN5 TUBA1A PRKAB2 NAE1 GAB1 NEDD1
Column: medi-104-e44002-s001.xlsx-Supplementary_table_6-Gene_157

Genes (94): ST8SIA2 FTO TBX5 ZMYM2 OR9K2 PLRG1 FGF7 CKMT2 CDKN2A NOP10 MCM3 TUBA3E SLC26A1 DCTN2 CCR5 H2BC13 ARMC8 TRMT112 TCAP HIF3A PSMD3 LRRC41 NPBWR1 CCNE1 MRTFA B9D2 RAD21 SLC28A1 PSMB10 GALNT3 SRPRB ATP6V0A2 TSHB ADH6 P2RX1 MMP9 RPS19 CYTH1 WTAP H2BC9 CRISP3 ARRB2 RIPK2 TMED10 RING1 SLC6A11 PDE4D CKAP5 SCFD1 HRAS BUB1 ABCC1 NPEPPS NCOA2 H2AC6 UBA52 PSMB11 TUBG1 MT-ND2 PAK1 SLC24A5 AP2M1 HDAC6 KRTAP1-4 MTHFR OR10A7 TAF15 PSMD7 MFAP1 STX4 PSMA8 AP1M2 FBXL13 BCAP31 PSMB7 IFIT1 RUVBL1 H2AC1 RPL13 ACSL5 RPL34 PRKCA L3MBTL2 RPA1 TUBA4B PIP4K2C GPR55 TUBA1C GATA2 H4C13 MGAT4C VEGFA TRH DUSP5
Column: medi-104-e44002-s001.xlsx-Supplementary_table_6-Gene_158

Genes (96): LYN ZNF302 HSPA8 SAP30L EHMT2 FZD8 SLC22A5 OR1E1 UBE2G1 OR10A3 AAAS HDAC2 USP25 PSME3 TUBB6 TAF9 AKT2 EIF2B5 H1-3 TRMT112 GET4 FN1 PIK3CA PFN1 MIS12 CCR4 INCENP IQGAP1 RPSA PMM2 TRMT10C CAMK4 SLC7A6 CKAP5 H2BC9 NMT1 POM121 WNT2B H4C9 PPP2CA HBB PSMB11 RAB5C HSPA9 RBMX UBE2I ATP6V0C SLC6A1 COPS3 PSMC2 NUP35 PCNA PRKAA1 POLR2A BRD1 FURIN PDHA1 APOOL PARP10 YWHAG AKT1 RNPS1 MT-ND5 KIF5B HGS ATM KRT40 PPP2R1A PPM1E HNRNPC HNF4A MAPT BBS4 IFITM1 ACTR1B PREX1 E2F3 TRAPPC6B FPR2 PSMD11 PPIH MTMR10 IL21R FGF5 RPS17 PSMB9 IL33 NCR2 UBE2W PTGER1 ZFPM1 RPS4Y1 NOS3 ATP2A2 MDH2 ANAPC11
Column: medi-104-e44002-s001.xlsx-Supplementary_table_6-Gene_159

Paper: PMC12384828 (part 13 of 21)
